Source: Rummagene, which extracts columns of genes from supplementary tables. Genes are given as human symbols even where the study used another organism, and not in the table's order.

Genes (8): UBE3A MECP2 SLC9A6 PLXNB2 CDKL5 PCDH19 SCN1A GRIN2A
Column: genes-11-00853.nxml--Variants
Caption: abstracts were reviewed by August 2015, which resulted in a list of 47 genes (**Table 1**)  Gene list for variant screeningATXN2EHMT1CDKL5PCDH19TMLHEMECP2SLC9A6ATP13A4ATP13A5CDH13CDH4CDH9GRIN2AHSBP1LRFN5MACROD2MBD5MDGA2RELNSCN1ASGSHSHANK3STXBP1TCF4UBE3AADSLALDH5A1FOXG1MFSD8PLCB1PRSS12SCN8AMTHFRDIAPH3FGF12HRASLSOPA1SCN2AATXN7CDH6CNTNAP2CTNNA3GRIN2BHDAC10KCNQ2KIF26BPLXNB2

Paper: PMC7463850
